Paper: PMC10951222 (part 2 of 2)
Source: Rummagene, which extracts columns of genes from supplementary tables. Genes are given as human symbols even where the study used another organism, and not in the table's order.

Column: 41467_2024_45835_MOESM7_ESM.xlsx-CNA_-_WES-gene
Genes (808): A1CF, ABI1, ABL1, ABL2, ACKR3, ACTG1, ACVR1, ACVR1B, ACVR2A, AFF3, AFF4, AJUBA, AKT1, AKT1S1, AKT2, AKT3, ALK, ANKRD11, APC, APOBEC3B, ARHGAP26, ARHGAP5, ARHGEF10, ARHGEF10L, ARHGEF12, ARHGEF28, ARID1A, ARID1B, ARID2, ARID3A, ARID3B, ARID4A, ARID4B, ARID5B, ARNT, ARRDC1, ASXL1, ASXL2, ATF1, ATM, ATP1A1, ATP6V1B2, ATR, ATXN2, AURKA, AURKB, AXIN1, AXIN2, AXL, B2M, BACH2, BAP1, BARD1, BAX, BAZ1A, BBC3, BCL10, BCL11A, BCL11B, BCL2, BCL2L11, BCL2L12, BCL3, BCL6, BCL9, BCL9L, BCR, BIRC3, BIRC6, BLM, BMPR1A, BRAF, BRCA1, BRCA2, BRD3, BRD4, BRIP1, BTG1, BUB1B, CACNA1D, CALR, CAMTA1, CARD11, CARS1, CASP3, CASP8, CASP9, CBFA2T3, CBFB, CBL, CBLB, CBLC, CCDC6, CCNB1IP1, CCNC, CCND1, CCND2, CCND3, CCNE1, CCNE2, CCR4, CCR7, CD274, CD28, CD58, CD74, CD79A, CD79B, CDC42, CDC73, CDH1, CDH10, CDH11, CDH17, CDK12, CDK2, CDK4, CDK6, CDK8, CDKN1A, CDKN1B, CDKN2A, CDKN2B, CDKN2C, CDX2, CEBPA, CHD2, CHD4, CHEK1, CHEK2, CHST11, CIC, CIITA, CLTC, CLTCL1, CNBP, CNOT3, CNTN6, CNTNAP2, CPEB3, CRB1, CRB2, CRB3, CRBN, CREB1, CREB3L1, CREB3L2, CREBBP, CRKL, CRTC1, CSF1R, CSF3R, CSMD3, CSNK1D, CSNK1E, CTCF, CTLA4, CTNNA2, CTNNB1, CTNND2, CUL1, CUL3, CUX1, CXCR4, CYLD, CYSLTR2, DAXX, DCHS1, DCHS2, DDB2, DDIT3, DDR2, DDX10, DDX5, DDX6, DEK, DEPTOR, DGCR8, DICER1, DKK1, DKK2, DKK3, DKK4, DNER, DNM2, DNMT1, DNMT3A, DNMT3B, DROSHA, DTX1, DUSP22, DUSP4, DVL1, DVL2, DVL3, E2F1, E2F3, EBF1, ECT2L, EED, EGFR, EGR1, EIF3E, EIF4EBP1, ELF3, ELK4, ELL, EP300, EP400, EPAS1, EPCAM, EPHA3, EPHA7, EPOR, EPS15, ERBB2, ERBB3, ERBB4, ERCC2, ERCC3, ERCC4, ERCC5, ERF, ERG, ERRFI1, ESCO2, ESR1, ETNK1, ETV1, ETV4, ETV5, ETV6, EWSR1, EXT1, EXT2, EZH1, EZH2, FANCA, FANCC, FANCD2, FANCE, FANCF, FANCG, FAS, FAT1, FAT2, FAT3, FAT4, FBLN2, FBXO11, FBXW7, FCGR2B, FCRL4, FEN1, FES, FEV, FGF19, FGF3, FGF4, FGFR1, FGFR2, FGFR3, FGFR4, FH, FHIT, FLCN, FLI1, FLT1, FLT3, FLT4, FOXA1, FOXL2, FOXO1, FOXO3, FOXP1, FOXR1, FRAT1, FRAT2, FSTL3, FUBP1, FURIN, FUS, FYN, FZD1, FZD10, FZD2, FZD3, FZD4, FZD5, FZD6, FZD7, FZD8, FZD9, GATA2, GATA3, GLI1, GNA11, GNA12, GNA13, GNAQ, GNAS, GNB1, GPC5, GPS2, GRB2, GREM1, GRIN2A, GRM3, GSK3B, GTF2I, H1-3, H1-4, H1-5, H3-3A, H3-3B, H3C2, HDAC1, HDAC4, HDAC7, HES1, HES2, HES3, HES4, HES5, HEY1, HEY2, HEYL, HGF, HIF1A, HIP1, HIPK2, HLA-A, HLA-B, HLF, HMCN1, HMGA1, HMGA2, HNF1A, HNRNPA2B1, HOXA11, HOXA13, HOXA9, HOXB13, HOXC11, HOXC13, HOXD11, HOXD13, HRAS, ID3, IDH1, IDH2, IGF1, IGF1R, IGF2, IGF2BP2, IKBKB, IKBKE, IKZF1, IKZF3, IL6ST, IL7R, INHA, INPP4B, INPPL1, INSR, IRF1, IRF4, IRF8, IRS1, IRS2, JAG2, JAK1, JAK2, JAK3, JARID2, JUN, KAT2B, KAT6A, KAT6B, KAT7, KCNJ5, KDM5A, KDR, KEAP1, KIT, KLF4, KLF5, KLF6, KMT2A, KMT2B, KMT2C, KMT2D, KNSTRN, KRAS, KSR2, LARP4B, LATS1, LATS2, LCK, LEF1, LEPROTL1, LGR4, LGR5, LIMD1, LLGL1, LLGL2, LMO1, LMO2, LPP, LRIG3, LRP1B, LRP5, LRP6, LTB, LYL1, LYN, LZTR1, MAF, MAFB, MALT1, MAML2, MAML3, MAP2K1, MAP2K2, MAP2K4, MAP3K1, MAP3K13, MAP3K14, MAPK1, MAPK3, MAPKAP1, MAX, MCL1, MDM2, MDM4, MECOM, MEF2B, MEN1, MET, MGA, MGAM, MGMT, MITF, MLF1, MLH1, MLLT10, MLST8, MLX, MLXIP, MLXIPL, MN1, MNT, MOB1A, MOB1B, MOB3B, MPL, MSH2, MSH3, MSH6, MSI1, MSI2, MST1, MST1R, MTOR, MUC16, MUC4, MUTYH, MXI1, MYB, MYC, MYCL, MYCN, MYD88, MYH9, MYOD1, N4BP2, NAB2, NBN, NCOA2, NCOA3, NCOA4, NCOR1, NCOR2, NCSTN, NDRG1, NF1, NF2, NFATC2, NFE2, NFE2L2, NFKB2, NFKBIA, NFKBIE, NKX2-1, NKX3-1, NOTCH1, NOTCH2, NOTCH3, NOTCH4, NPM1, NPRL2, NPRL3, NR4A3, NRARP, NRAS, NRG1, NSD1, NT5C2, NTHL1, NTRK1, NTRK2, NTRK3, NUF2, NUP98, NUTM1, OLIG2, PABPC1, PAK1, PAK5, PALB2, PARP1, PAX3, PAX5, PAX8, PBRM1, PBX1, PDCD1, PDCD1LG2, PDGFB, PDGFRA, PDGFRB, PDK1, PDS5B, PGR, PHOX2B, PIK3CA, PIK3CB, PIK3CD, PIK3CG, PIK3R1, PIK3R2, PIK3R3, PIM1, PLAG1, PLCG1, PLCG2, PMAIP1, PML, PMS1, PMS2, POLD1, POLE, POLG, POLQ, POT1, POU2AF1, POU5F1, PPARG, PPM1D, PPP2R1A, PPP6C, PRDM1, PRDM16, PRDM2, PREX2, PRF1, PRKACA, PRKAR1A, PRKCI, PSEN2, PSIP1, PTCH1, PTEN, PTK6, PTPN1, PTPN11, PTPN13, PTPN14, PTPN2, PTPN6, PTPRB, PTPRC, PTPRD, PTPRK, PTPRS, PTPRT, QKI, RAB35, RAC1, RAC2, RAD17, RAD21, RAD50, RAD51, RAD51B, RAD51C, RAD51D, RAF1, RANBP2, RAP1GDS1, RARA, RASA1, RB1, RBM15, RECQL, RECQL4, REL, RET, RFWD3, RHEB, RHOA, RHOH, RICTOR, RIT1, RMI2, RNF43, ROBO1, ROBO2, ROS1, RPL22, RPL5, RPS6, RPS6KA4, RPS6KB1, RPS6KB2, RPTOR, RRAGC, RRAS, RRAS2, RSPO1, RSPO2, RSPO3, RTEL1, RUNX1, RUNX1T1, RYBP, SALL4, SAMHD1, SAV1, SBDS, SDHA, SDHAF2, SDHB, SDHC, SDHD, SESN1, SESN2, SESN3, SET, SETBP1, SETD1A, SETD1B, SETD2, SETDB1, SETDB2, SF3B1, SFPQ, SFRP1, SFRP2, SFRP4, SFRP5, SGK1, SH2B3, SH3GL1, SHOC2, SHQ1, SIRPA, SIX1, SIX2, SKI, SLC34A2, SLX4, SMAD2, SMAD3, SMAD4, SMARCA4, SMARCB1, SMARCD1, SMARCE1, SMC3, SMG1, SMO, SMYD3, SND1, SOCS1, SOS1, SOST, SOX17, SOX2, SOX21, SOX9, SP140, SPEN, SPOP, SPRED1, SRC, SRSF2, SRSF3, STAG1, STAT3, STAT5A, STAT5B, STAT6, STIL, STK11, STK3, STK4, SUFU, SUZ12, SYK, TAF15, TAL1, TAL2, TAOK1, TAOK2, TAOK3, TBL1XR1, TBX3, TCF3, TCF7, TCF7L1, TCF7L2, TEAD1, TEAD2, TEAD3, TEAD4, TEC, TERT, TET1, TET2, TET3, TFEB, TGFBR1, TGFBR2, TLE1, TLE2, TLE3, TLE4, TLX1, TLX3, TMEM127, TNC, TNFAIP3, TNFRSF14, TNFRSF17, TOP1, TP53, TP53BP1, TP63, TPM3, TRAF3, TRAF5, TRAF7, TRIM24, TRIM27, TRIM33, TRRAP, TSC1, TSC2, TSHR, TYK2, U2AF1, UBR5, USP44, USP6, USP8, VAV1, VAV2, VEGFA, VHL, WIF1, WNK2, WNT1, WNT10A, WNT10B, WNT11, WNT16, WNT2, WNT3A, WNT4, WNT5A, WNT5B, WNT6, WNT7A, WNT7B, WNT8A, WNT8B, WNT9A, WNT9B, WRN, WT1, WTIP, WWC1, WWTR1, XBP1, XPA, XPC, XPO1, XRCC2, YAP1, YES1, YWHAE, ZBTB16, ZEB1, ZFHX3, ZNF331, ZNF521, ZNRF3

Column: 41467_2024_45835_MOESM7_ESM.xlsx-Mutation_calls_-_targeted-gene; 41467_2024_45835_MOESM7_ESM.xlsx-Mutation_calls_-_targeted-BESTEFFECT_HUGO_SYMBOL; 41467_2024_45835_MOESM7_ESM.xlsx-Mutation_calls_-_targeted-CANONICAL_HUGO_SYMBOL
Genes (9): ATR, BRCA2, ESR1, GATA3, MTOR, NOTCH3, NRG1, RBM10, RELA

Column: 41467_2024_45835_MOESM7_ESM.xlsx-CNA_-_targeted-GENE
Genes (124): ABRAXAS1, APC, ARHGEF12, ARID1B, ATM, AURKA, AXIN2, B2M, BCL2, BRCA2, BRIP1, BUB1B, CBL, CCND2, CD274, CD79B, CDH4, CDK12, CDK8, CDKN1B, CDKN2A, CDKN2B, CHEK1, CIITA, CREBBP, CTNNA1, DCLRE1C, DIS3, DOCK8, ERBB2, ERCC4, ERCC5, ERCC6, ETV6, FAN1, FANCM, FGFR1, FGFR4, FLT1, FLT3, FLT4, FUS, GATA3, GATA4, GATA6, GNAQ, GNAS, GREM1, H3-3B, HELQ, HMBS, IL7R, ITK, JAK2, KAT6A, KDM5A, KMT2A, KRAS, LIG4, MAP2K4, MAP3K1, MGA, MTAP, NEIL2, NF1, NFKBIA, NKX3-1, NPM1, NRG1, NSD1, NSD3, NTHL1, NTRK2, PALB2, PDCD1LG2, PDGFRB, PIK3R1, POLB, PPM1D, PRKAR1A, PRKN, PTK2B, QKI, RAD50, RAD51, RAD51C, RAD51D, RAD52, RARA, RASA1, RB1, RBBP8, RET, RHBDF2, RHOT1, RICTOR, RNF43, RPA1, RPTOR, SDHA, SDHD, SERPINA1, SETBP1, SLX4, SMAD2, SMAD4, SMARCE1, SOCS1, SOX9, SRSF2, SS18, SUZ12, TERT, TLX3, TP53, TRAF7, TRIM37, TSC2, UIMC1, USP28, USP8, WRN, XRCC4, YAP1

Column: 41467_2024_45835_MOESM7_ESM.xlsx-Selected_TSG_and_OG-Tumor_Suppressor_genes
Genes (478): ABI1, ABRAXAS1, ACTG1, ACVR1B, ACVR2A, AMER1, ANKRD11, APC, APOBEC3B, ARHGAP26, ARHGEF10, ARHGEF10L, ARHGEF12, ARID1A, ARID1B, ARID2, ARID3A, ARID4A, ARID4B, ARID5B, ARNT, ASXL1, ASXL2, ATM, ATP1A1, ATP2B3, ATP6V1B2, ATR, ATRX, ATXN2, AXIN1, AXIN2, B2M, BACH2, BAP1, BARD1, BAX, BAZ1A, BBC3, BCL10, BCL11B, BCL2L11, BCL9L, BCOR, BCORL1, BIRC3, BLM, BMPR1A, BRCA1, BRCA2, BRIP1, BTG1, BTK, BUB1B, CAMTA1, CARS1, CASP3, CASP8, CASP9, CBFA2T3, CBFB, CBL, CBLB, CBLC, CCDC6, CCNB1IP1, CCNC, CCNQ, CD274, CD58, CDC73, CDH1, CDH10, CDH11, CDK12, CDKN1A, CDKN1B, CDKN2A, CDKN2B, CDKN2C, CDX2, CEBPA, CHD2, CHEK1, CHEK2, CIC, CIITA, CLTC, CLTCL1, CNBP, CNOT3, CNTN6, CNTNAP2, CPEB3, CRB1, CRB2, CRB3, CRBN, CREB3L1, CREBBP, CSMD3, CSNK1D, CSNK1E, CTCF, CUL1, CUL3, CUX1, CYLD, DAXX, DCHS1, DCHS2, DDB2, DDX10, DDX3X, DICER1, DKK1, DKK2, DKK3, DKK4, DNER, DNM2, DNMT3A, DNMT3B, DROSHA, DTX1, DUSP22, DUSP4, EBF1, ECT2L, EED, EGR1, EIF3E, ELF3, ELF4, ELL, EP300, EP400, EPAS1, EPCAM, EPHA3, EPHA7, EPS15, ERBB4, ERCC2, ERCC3, ERCC4, ERCC5, ERF, ERRFI1, ESCO2, ETNK1, ETV6, EXT1, EXT2, EZH2, FANCA, FANCC, FANCD2, FANCE, FANCF, FANCG, FAS, FAT1, FAT2, FAT3, FAT4, FBLN2, FBXO11, FBXW7, FEN1, FES, FH, FHIT, FLCN, FOXA1, FOXL2, FOXO1, FOXO3, FOXO4, FOXP1, FUBP1, FUS, GATA1, GATA3, GPC3, GPC5, GPS2, GRIN2A, GSK3B, H1-3, H1-5, HDAC4, HES1, HES2, HES3, HES4, HES5, HEY1, HEY2, HEYL, HLA-A, HLA-B, HMCN1, HNF1A, HOXA11, HOXA9, HOXB13, ID3, IGF2BP2, IKZF1, IKZF3, INHA, INPP4B, INPPL1, IRF1, IRF4, IRF8, IRS4, JAG2, JAK1, KAT2B, KAT6B, KDM5C, KDM6A, KEAP1, KLF4, KLF6, KMT2A, KMT2B, KMT2C, KMT2D, KNL1, LARP4B, LATS1, LATS2, LEF1, LEPROTL1, LLGL1, LLGL2, LRIG3, LRP1B, LTB, LZTR1, MAML3, MAP2K4, MAP3K1, MAP3K13, MAX, MED12, MEN1, MGA, MGMT, MITF, MLF1, MLH1, MLX, MNT, MOB1A, MOB1B, MOB3B, MRE11, MRTFA, MSH2, MSH3, MSH6, MST1, MUTYH, MXI1, MYH9, N4BP2, NAB2, NBN, NCOA4, NCOR1, NCOR2, NDRG1, NF1, NF2, NFE2L2, NFKB2, NFKBIA, NFKBIE, NKX2-1, NKX3-1, NOTCH1, NOTCH2, NOTCH3, NOTCH4, NPM1, NPRL2, NPRL3, NRG1, NSD1, NTHL1, NTRK1, P2RY8, PABPC1, PALB2, PARP1, PATZ1, PAX5, PBRM1, PDS5B, PER1, PHF6, PHOX2B, PIGA, PIK3R1, PIK3R2, PIK3R3, PMAIP1, PML, PMS1, PMS2, POLD1, POLE, POLG, POLQ, POT1, PPARG, PPP2R1A, PPP6C, PRDM1, PRDM2, PRF1, PRKAR1A, PRKN, PSEN2, PTCH1, PTEN, PTK6, PTPN1, PTPN13, PTPN14, PTPN2, PTPN6, PTPRB, PTPRC, PTPRD, PTPRK, PTPRS, PTPRT, QKI, RAD17, RAD21, RAD50, RAD51, RAD51B, RAD51C, RAD51D, RANBP2, RASA1, RB1, RBM10, RBM15, RECQL, RECQL4, RFWD3, RHOA, RHOH, RMI2, RNF43, ROBO1, ROBO2, RPL10, RPL22, RPL5, RSPO2, RTEL1, RUNX1, RUNX1T1, RYBP, SAMHD1, SAV1, SBDS, SDHA, SDHAF2, SDHB, SDHC, SDHD, SESN1, SESN2, SESN3, SETD1B, SETD2, SETDB1, SETDB2, SFPQ, SFRP1, SFRP2, SFRP4, SFRP5, SH2B3, SH2D1A, SHQ1, SIRPA, SLC34A2, SLX4, SMAD2, SMAD3, SMAD4, SMARCA4, SMARCB1, SMARCD1, SMARCE1, SMC1A, SMC3, SMG1, SOCS1, SOST, SOX17, SOX21, SOX9, SP140, SPEN, SPOP, SPRED1, STAG1, STAG2, STAT5B, STK11, STK3, STK4, SUFU, SUZ12, TAOK1, TAOK2, TAOK3, TBL1XR1, TBX3, TCF3, TCF7, TCF7L1, TCF7L2, TENT5C, TERT, TET1, TET2, TET3, TGFBR1, TGFBR2, TLE1, TLE2, TLE3, TLE4, TMEM127, TNFAIP3, TNFRSF14, TOP1, TP53, TP53BP1, TP63, TPM3, TRAF3, TRAF5, TRAF7, TRIM24, TRIM33, TSC1, TSC2, UBR5, USP44, VHL, WIF1, WNK2, WRN, WT1, WWC1, XPA, XPC, XRCC2, YWHAE, ZBTB16, ZFHX3, ZMYM3, ZNF331, ZNRF3, ZRSR2

Column: 41467_2024_45835_MOESM7_ESM.xlsx-Selected_TSG_and_OG-Oncogenes
Genes (488): A1CF, ABL1, ABL2, ACKR3, ACVR1, AFDN, AFF3, AFF4, AJUBA, AKT1, AKT1S1, AKT2, AKT3, ALK, APOBEC3B, AR, ARAF, ARHGAP5, ARHGEF28, ARID3B, ARNT, ARRDC1, ATF1, ATP1A1, AURKA, AURKB, AXL, BCL11A, BCL11B, BCL2, BCL2L12, BCL3, BCL6, BCL9, BCL9L, BCORL1, BCR, BIRC3, BIRC6, BMPR1A, BRAF, BRD3, BRD4, BTK, CACNA1D, CALR, CARD11, CBL, CBLC, CCND1, CCND2, CCND3, CCNE1, CCNE2, CCR4, CCR7, CD274, CD28, CD74, CD79A, CD79B, CDC42, CDH17, CDK12, CDK2, CDK4, CDK6, CDK8, CDKN1A, CHD4, CHST11, CIC, COP1, CREB1, CREB3L2, CREBBP, CRKL, CRLF2, CRTC1, CSF1R, CSF3R, CTLA4, CTNNA2, CTNNB1, CTNND2, CUX1, CXCR4, CYSLTR2, DAXX, DDB2, DDIT3, DDR2, DDX5, DDX6, DEK, DEPTOR, DGCR8, DNMT1, DNMT3A, DVL1, DVL2, DVL3, E2F1, E2F3, EGFR, EIF4EBP1, ELF3, ELF4, ELK4, EPAS1, EPHA7, EPOR, ERBB2, ERBB3, ERBB4, ERG, ESR1, ETV1, ETV4, ETV5, ETV6, EWSR1, EZH1, EZH2, FCGR2B, FCRL4, FES, FEV, FGF19, FGF3, FGF4, FGFR1, FGFR2, FGFR3, FGFR4, FLI1, FLT1, FLT3, FLT4, FOXA1, FOXL2, FOXO1, FOXO3, FOXO4, FOXP1, FOXR1, FRAT1, FRAT2, FSTL3, FUBP1, FURIN, FYN, FZD1, FZD10, FZD2, FZD3, FZD4, FZD5, FZD6, FZD7, FZD8, FZD9, GATA1, GATA2, GATA3, GLI1, GNA11, GNA12, GNA13, GNAQ, GNAS, GNB1, GPC3, GRB2, GREM1, GRM3, GSK3B, GTF2I, H1-4, H3-3A, H3-3B, H3C2, HDAC1, HDAC4, HDAC7, HEY1, HGF, HIF1A, HIP1, HIPK2, HLF, HMGA1, HMGA2, HNRNPA2B1, HOXA11, HOXA13, HOXA9, HOXB13, HOXC11, HOXC13, HOXD11, HOXD13, HRAS, IDH1, IDH2, IGF1, IGF1R, IGF2, IKBKB, IKBKE, IKZF3, IL6ST, IL7R, INSR, IRF4, IRS1, IRS2, IRS4, JAK1, JAK2, JAK3, JARID2, JUN, KAT6A, KAT7, KCNJ5, KDM5A, KDM6A, KDR, KIT, KLF4, KLF5, KMT2A, KMT2B, KMT2D, KNSTRN, KRAS, KSR2, LCK, LEF1, LGR4, LGR5, LIMD1, LMO1, LMO2, LPP, LRP5, LRP6, LTB, LYL1, LYN, MAF, MAFB, MALT1, MAML2, MAP2K1, MAP2K2, MAP2K4, MAP3K1, MAP3K13, MAP3K14, MAPK1, MAPK3, MAPKAP1, MCL1, MDM2, MDM4, MECOM, MED12, MEF2B, MET, MGAM, MITF, MLLT10, MLST8, MLXIP, MLXIPL, MN1, MPL, MRTFA, MSI1, MSI2, MST1R, MTCP1, MTOR, MUC16, MUC4, MYB, MYC, MYCL, MYCN, MYD88, MYOD1, NCOA2, NCOA3, NCSTN, NFATC2, NFE2, NFE2L2, NFKB2, NKX2-1, NOTCH1, NOTCH2, NOTCH3, NOTCH4, NPM1, NR4A3, NRARP, NRAS, NSD1, NSD2, NSD3, NT5C2, NTRK1, NTRK2, NTRK3, NUF2, NUP98, NUTM1, OLIG2, P2RY8, PABPC1, PAK1, PAK5, PAX3, PAX5, PAX8, PBX1, PDCD1, PDCD1LG2, PDGFB, PDGFRA, PDGFRB, PDK1, PGR, PIK3CA, PIK3CB, PIK3CD, PIK3CG, PIK3R2, PIM1, PLAG1, PLCG1, PLCG2, POLQ, PORCN, POU2AF1, POU5F1, PPARG, PPM1D, PPP2R1A, PRDM16, PREX2, PRKACA, PRKAR1A, PRKCI, PSIP1, PTK6, PTPN1, PTPN11, QKI, RAB35, RAC1, RAC2, RAD21, RAF1, RAP1GDS1, RARA, RBM15, RECQL4, REL, RET, RHEB, RHOA, RICTOR, RIT1, ROS1, RPS6, RPS6KA3, RPS6KA4, RPS6KB1, RPS6KB2, RPTOR, RRAGC, RRAS, RRAS2, RSPO1, RSPO3, RUNX1, RUNX1T1, SALL4, SET, SETBP1, SETD1A, SETDB1, SF3B1, SGK1, SH3GL1, SHOC2, SIX1, SIX2, SKI, SMO, SMYD3, SND1, SOS1, SOX2, SOX9, SPOP, SRC, SRSF2, SRSF3, SSX1, SSX2, SSX4, STAT3, STAT5A, STAT5B, STAT6, STIL, SUZ12, SYK, TAF15, TAL1, TAL2, TBL1XR1, TBX3, TCF3, TCF7L2, TCL1A, TEAD1, TEAD2, TEAD3, TEAD4, TEC, TERT, TET1, TFE3, TFEB, TLX1, TLX3, TNC, TNFRSF17, TP63, TRA, TRB, TRD, TRG, TRIM24, TRIM27, TRRAP, TSHR, TYK2, U2AF1, UBR5, USP6, USP8, VAV1, VAV2, VEGFA, WAS, WNT1, WNT10A, WNT10B, WNT11, WNT16, WNT2, WNT3A, WNT4, WNT5A, WNT5B, WNT6, WNT7A, WNT7B, WNT8A, WNT8B, WNT9A, WNT9B, WT1, WTIP, WWTR1, XBP1, XIAP, XPO1, YAP1, YES1, ZEB1, ZNF521
